Paper: PMC12904016
Gene lists read by software from the paper's tables and supplementary files (Rummagene). Names were converted to human gene symbols, whatever the organism studied; row order is not kept.

Column: ADVS-13-e15512-s001.xlsx-Table_S1-Unnamed_6
Genes (716): ABCB9 ABCD1 ABCG4 ABHD1 ABHD16A ABLIM1 ACR ACTL7A ACTL9 ACTRT1 ADAD1 ADAD2 ADCK2 ADCY10 ADGRG2 AFG1L AGTPBP1 AK3 AK7 AK9 AKAP3 AKAP4 AKR1C3 ALG13 ALLC AMH AMHR2 AMPD2 AMZ2 ANKRD11 ANOS1 AOC2 APC2 AR ARHGAP28 ARHGAP33 ARID1B ARL2 ARL2BP ARMC12 ARMC2 ASIC5 ATG4D ATM ATP1A1 ATP2B4 ATP6V0E2 ATP8A1 ATP8B3 ATP8B4 AURKC AXDND1 BASP1 BAX BAZ1A BBS1 BCORL1 BHMT BMPR1B BNC2 BRCA2 BRD2 BRDT BRWD1 BTAF1 BUB1 C14orf39 C16orf46 C16orf96 C1orf146 C2orf78 C9orf50 CATIP CATSPER1 CATSPER3 CATSPERT CBFA2T2 CBX2 CC2D1B CCDC15 CCDC33 CCDC34 CCDC38 CCDC39 CCDC40 CCDC7 CCDC89 CCDC9 CCIN CCNB3 CCNYL1 CCT6B CD1D CD63 CD81 CDC20 CDC45 CDC5L CDK5RAP2 CDKL2 CELSR2 CELSR3 CEP112 CEP128 CEP135 CEP19 CEP192 CEP250 CEP290 CEP350 CEP70 CEP72 CEP78 CEP85 CETN1 CFAP206 CFAP251 CFAP43 CFAP44 CFAP47 CFAP54 CFAP57 CFAP58 CFAP61 CFAP65 CFAP69 CFAP70 CFAP74 CFAP91 CFTR CHCT1 CHD5 CHD7 CHPT1 CHST12 CIMIP4 CLCA4 CLCN2 CLDN2 CLPP CLTC CMTM1 CNOT4 COL11A2 COLGALT2 CP CPS1 CRIP3 CRTC1 CSMD1 CSTF2T CT55 CTCFL CWC27 CYLC1 CYLC2 CYP11A1 CYP11B1 CYP17A1 CYP19A1 CYP21A2 CYP26B1 CYP4F12 DAZL DCAF12L1 DCAF17 DCAF4 DDX25 DDX3Y DHH DHX36 DHX37 DICER1 DMC1 DMD DMRT1 DMRT2 DNAAF11 DNAAF19 DNAAF3 DNAAF4 DNAAF6 DNAH1 DNAH10 DNAH11 DNAH12 DNAH17 DNAH2 DNAH5 DNAH6 DNAH7 DNAH8 DNAH9 DNAI1 DNAI2 DNAJB13 DNAJC2 DNAJC5G DNAL1 DNALI1 DND1 DNHD1 DNMT3A DNMT3B DPEP3 DPY19L2 DRC1 DRC4 DRC5 DYNLL1 DYRK3 DZIP1 EGR4 EHD1 EIF4G1 EMILIN1 EMP1 ENO4 EPHB1 ERG ERI3 ESPN ESR2 ESX1 EVC EXO1 EXOSC10 EZH2 F13B FAM24A FAM47C FAM50B FAM9A FAM9B FANCA FANCB FANCM FBN1 FBXO15 FBXO43 FBXO5 FGF17 FGFR1 FGFR3 FIZ1 FKBP6 FKBPL FLNA FLNC FMO2 FNDC7 FNDC8 FOXF2 FOXM1 FOXP3 FOXR2 FRAS1 FSCN3 FSHB FSHR FSIP2 GARIN5B GATA4 GCNA GFPT2 GGN GHR GHRHR GLI2 GNAT1 GNRH1 GNRHR GOLGA6A GREB1L GRIP1 GSG1 GTSE1 H1-3 H1-6 HACL2 HAUS7 HCN4 HDGFL1 HELZ2 HENMT1 HFM1 HHAT HIF3A HIPK4 HNF1A HNRNPL HOOK1 HORMAD1 HOXA1 HR HS6ST1 HSD17B3 HSD17B4 HSD3B2 HSF2 HSPA4L HTT HUWE1 HYDIN IER3IP1 IFT140 IFT74 IGSF1 IHO1 IL12RB2 IL17RD IL33 INHA INHBB INO80 INSL3 INSR IQCN IQSEC1 IQUB IRAK2 ITPRID2 ITSN2 JHY KASH5 KAT6B KATNAL2 KCND1 KCNQ1 KCNU1 KCTD19 KDM3A KDM5D KIAA1210 KIF3B KIF9 KISS1R KLC1 KLHL10 KPNA5 KRT33B LDAF1 LDLR LEO1 LHB LHCGR LMNA LRRC23 LRRCC1 LRRD1 LRRN2 LTBP1 LUZP4 M1AP MAGEA3 MAGEB18 MAGEB4 MAGEB6 MAGEC3 MAGEE2 MAJIN MAMLD1 MAP3K1 MAP3K3 MAP7 MAST2 MAVS MBOAT1 MCM6 MCM8 MCM9 MCMDC2 MDC1 MDH1B ME1 MEI1 MEIOB MICU1 MKKS MLH1 MLH3 MND1 MNS1 MOV10L1 MPIG6B MPRIP MROH9 MS4A14 MSH4 MSH5 MSH6 MTCL2 MUTYH MYBPC3 MYH11 MYH7 MYH7B MYRF NANOS1 NANOS2 NEIL2 NEK10 NEURL4 NFKBIB NLRP10 NME7 NOC3L NOTCH1 NOTCH3 NPAS2 NPHP4 NR0B1 NR5A1 NRP1 NRXN1 NSMF NUP210 NUP210L OCRL ODF1 ODF2 OLAH OPLAH OR5P3 OSBPL3 OVOL3 PACC1 PACRG PAPOLB PARP11 PCBP3 PCDHB1 PCDHB3 PDHA2 PDYN PEX1 PHIP PICK1 PIWIL1 PIWIL2 PIWIL4 PKD1 PKP2 PLA2G6 PLCD4 PLCL1 PLCZ1 PLD6 PLEKHA1 PLIN2 PLK4 PMFBP1 PMP22 PMS2 PNLDC1 POC1A POC1B POC5 POLE POLN POLR2C POPDC3 POR POTEA POTEJ POU4F2 PPM1J PPP1R3A PPP1R7 PPP2R3C PRDM16 PRDM9 PRM1 PRM2 PROCA1 PROK2 PROKR2 PRP4K PRSS55 PSMC3IP PTPN11 QRICH2 RAB11FIP5 RAD21L1 RASAL2 RASEF RBM5 RBMX RBMXL2 REC8 REN RET RIT1 RNF17 RNF212 RNF212B RNF213 RNF216 RNF220 RNF223 ROM1 RPA1 RPL10L RSPH1 RSPH3 RSPH4A RTBDN RTP5 RXFP2 RYR1 SAMD9 SBF1 SCN5A SCP2 SDF4 SDR42E1 SEMA3A SEMA5A SENP7 SEPTIN12 SEPTIN14 SEPTIN4 SESN3 SETX SGSM2 SH2D4B SH3TC2 SHOC1 SIKE1 SIPA1L3 SIRT1 SIRT6 SLC22A16 SLC25A31 SLC26A3 SLC26A8 SLC30A3 SLC4A2 SLC9C1 SLX4 SMC2 SMIM1 SMPD2 SNED1 SOHLH1 SORCS2 SOX10 SOX2 SOX3 SOX8 SOX9 SPACA1 SPACA3 SPACDR SPAG17 SPAG4 SPAG6 SPAG7 SPANXN1 SPATA16 SPATA20 SPATA22 SPATA31D1 SPATA31G1 SPATC1L SPECC1L SPEF2 SPEM2 SPIDR SPINK2 SPO11 SPOCD1 SPPL2C SPRING1 SPRY4 SPTBN2 SRCIN1 SRD5A2 SRY SSH2 SSTR3 SSX1 SSX3 ST6GALNAC6 STAG3 STAR STARD10 STK33 STPG1 STPG4 STX2 STXBP2 SUN1 SUN5 SYCE1 SYCP1 SYCP2 SYCP3 SYPL1 TACC2 TACR3 TAF4B TAF7L TAF9 TBC1D25 TDRD10 TDRD12 TDRD6 TDRD7 TDRD9 TDRKH TEKT2 TEKT3 TENM2 TENT5D TERB1 TERB2 TEX10 TEX11 TEX12 TEX13A TEX13B TEX13C TEX13D TEX14 TEX15 TFDP3 TGFBR2 TGIF2LX TGIF2LY TKTL1 TLN2 TLR1 TMEM225 TMEM247 TMEM62 TMEM63C TMPPE TMPRSS11B TNNI3 TOP2A TOP6BL TOPAZ1 TP53TG5 TPBGL TPGS2 TPTE2 TRAF7 TSGA10 TSPYL1 TSSK4 TTC12 TTC21A TTC29 TTC39A TTLL2 TTLL9 TUBA3C U2AF2 UNC13C UPF2 USH2A USP26 USP42 USP9Y UTP14C UTY VCF1 VCX3A VHL VWA3A WDR11 WDR12 WDR17 WDR19 WNK3 WT1 WWC2 XKR3 XRCC2 XRRA1 YBX3 YEATS2 YY2 ZBED1 ZCCHC2 ZFAND3 ZFHX2 ZFHX4 ZFPM2 ZFR2 ZFX ZFY ZIC5 ZMYM3 ZMYM5 ZMYND12 ZMYND15 ZNF138 ZNF268 ZNF274 ZNF311 ZNF469 ZNF512B ZNF543 ZNF577 ZNF610 ZNF629 ZNF646 ZNF709 ZNF782 ZNF85 ZNRF3 ZPBP ZSWIM2 ZSWIM7

Column: ADVS-13-e15512-s001.xlsx-Table_S3-Unnamed_7
Genes (29): ANKRD42 AP1G2 ASPM C1orf167 CCDC102A CEP164 CFAP43 CYP21A2 DNAAF8 DNAH1 DNAH10 DNAH14 DNAH2 DNAH3 DZIP3 FANCD2 HDGFL2 IZUMO4 MCM8 PAFAH1B1 PATJ RBMX2 RIF1 SORBS1 SPAG17 STAG2 TAF4B TAF9B TMF1
